Paper: PMC3087823
Gene lists read by software from the paper's tables and supplementary files (Rummagene). Names were converted to human gene symbols, whatever the organism studied; row order is not kept.

Column: v1.xml-Table_1-Genesymbol
Genes (27): ABCA1, AGTR1, BCL2, CCN2, CCND1, CDKN1B, CDKN1C, COL4A5, EFNA3, ELN, ERG, FBN1, GJA1, HAND2, HIF1A, HOXA5, HSPD1, IGF1, ITGA5, KCNJ2, KCNQ1, MED13, NELFA, PDCD4, SIRT1, SPRY1, TRIM63
